Source: Rummagene, which extracts columns of genes from supplementary tables. Genes are given as human symbols even where the study used another organism, and not in the table's order.

Genes (13): CD2, CD4, CD5, CD7, CD8A, CR2, CXCL13, FCER2, GATA3, MME, NCAM1, TIA1, TNFRSF8
Column: 277_2025_6709_MOESM1_ESM.docx-0-Antigen

Paper: PMC12764645
